Paper: PMC4379164
Gene lists read by software from the paper's tables and supplementary files (Rummagene). Names were converted to human gene symbols, whatever the organism studied; row order is not kept.

Column: pone.0118573.s001.docx-0-Gene_Symbola
Caption: according to the manufacturers’ instructions. Briefly, a 0.2X pool of specific gene expression assays (**S1 Table**)  Primers used in qRT-PCR assays with the Biomark system.(DOCX)  Click here for additional data file
Genes (90): NRP1 SLCO2B1 DAB2 SIL1 SPRED1 ADAMTS9 PECAM1 TAGLN LPAR1 MS4A6A LYVE1 ARL16 MMRN1 SLC40A1 PDGFRB ZNF549 ALDH1A3 UCP2 GSTM1 NDUFB2 LIPA FBLN1 CD163 PROCR LGMN HNRNPAB CD34 CTSB NDUFA3 ACKR1 GAPDH LY6G6C CCR1 GNG11 DIPK1A CLDN5 PLTP NME1 VSIG4 CSF1R GAS1 MAOA LDHB ADAP2 OXSR1 KLF6 HILPDA S100A7 VCAN ZSWIM4 METTL21A ACVRL1 CD69 NICOL1 NEDD9 EDN1 ESAM PSG3 MAGT1 TMEM37 CD24 COX6C GPD1L TNFAIP3 OSR1 CXCL12 LBP WSB1 HK2 APOE CHI3L2 SELENOP ANGPT2 DENND2A COLEC12 HAND1 PRDX1 RDH11 FOLR2 APOC1 CDH11 PDGFRA VWF UQCRQ SOX18 OLFML2B STX4 PXDN TFPI C1orf54
